Source: Rummagene, which extracts columns of genes from supplementary tables. Genes are given as human symbols even where the study used another organism, and not in the table's order.

Genes (1051): ABCA1, ABCA10, ABCA6, ABCA8, ABCA9, ABCB11, ABCG5, ABCG8, ABHD1, ABHD11, ABT1, ACAA2, ACACB, ACAD10, ACAT2, ACP2, ACP5, ACSS2, ACTMAP, ACTR5, ADAM10, ADAMTS13, ADAMTSL2, ADGRF3, AGAP4, AGBL2, AGBL5, AGGF1, AGPAT4, AHNAK, ALDH16A1, ALDH1A2, ALDH2, ALG6, ALK, ALKBH2, ALOX5, AMFR, AMIGO1, AMMECR1, AMZ2, ANAPC7, ANGPTL3, ANGPTL6, ANGPTL8, ANKDD1B, ANKRD13A, ANKRD31, ANKS1A, ANXA2, AP1M2, AP2A1, APOA1, APOA4, APOA5, APOB, APOC1, APOC2, APOC3, APOC4, APOE, ARFGAP2, ARHGEF28, ARL2BP, ARMC6, ARSG, ASAP3, ASXL2, ATG4C, ATG4D, ATP13A1, ATP4B, ATP5MG, ATP6V1B2, ATRAID, ATXN2, ATXN7L2, AUNIP, B3GALT1, B3GAT3, BABAM2, BACE1, BAX, BAZ1B, BBS5, BCAM, BCAT2, BCL3, BCL7B, BEST1, BLK, BLOC1S3, BLTP3A, BORCS8, BORCS8-MEF2B, BRAP, BRD3, BSPH1, BTN1A1, BTN2A1, BTN2A2, BTN3A1, BTN3A2, BTN3A3, BUD13, C11orf71, C12orf43, C17orf58, C18orf32, C19orf38, C19orf73, C1QA, C1QB, C1QC, C1QTNF4, C20orf173, C8A, C8B, C8orf74, C8orf76, CA11, CA8, CABP1, CACFD1, CACHD1, CAD, CADM1, CADM4, CALM3, CAMKK2, CAMKMT, CARD8, CARM1, CBLC, CCDC121, CCDC171, CCDC92, CCL17, CCL22, CCNB2, CDC16, CDKN2D, CEACAM16, CEACAM19, CEACAM21, CEACAM4, CEACAM5, CEACAM7, CEACAM8, CELF1, CELSR2, CENPA, CEP164, CEP250, CEP85, CER1, CERS1, CERS6, CERT1, CETP, CFAP210, CFAP276, CFAP53, CGB2, CGREF1, CHAMP1, CHCHD7, CHD6, CHD7, CHRDL1, CILP2, CKAP5, CKM, CLASRP, CLDN23, CLDN3, CLIC4, CLIP2, CLPS, CLPTM1, CMKLR1, CNBD2, CNKSR1, CNN1, COQ5, COX6A1, COX7A2L, CPNE1, CPNE2, CPSF7, CPT1C, CRHBP, CRLF1, CRTC1, CSGALNACT1, CSKMT, CSTPP1, CTIF, CTSB, CUTA, CX3CL1, CXCL17, CXXC1, CYB561A3, CYB561D1, CYLC2, CYP2A13, CYP2A6, CYP2J2, CYP2S1, CYP7A1, DACT3, DAGLA, DAO, DCX, DDB1, DDB2, DDX31, DEFA5, DEFB107B, DEFB130A, DEFB134, DEFB135, DEFB136, DEPP1, DHRS9, DHX35, DMRTC2, DNAJC5G, DNAJC6, DNM2, DOCK6, DOCK7, DOK7, DPH1, DRC1, DYM, DYNC2LI1, DYNLL1, E2F2, ECSIT, EDEM2, EEF1G, EFCAB7, EIF2B4, EIF4H, EIF6, ELAPOR1, ELAVL3, ELL, ELOA2, ELOF1, ELSPBP1, EMILIN1, EMILIN3, EML2, EML3, ENC1, EPB41L1, EPOR, ERCC1, ERCC2, ERGIC3, ERI1, ERICH2, ERP29, EXOC3L2, EXTL1, F2R, F2RL1, F2RL2, FADS1, FADS2, FADS3, FAM110B, FAM110D, FAM163B, FAM167A, FAM169A, FAM180B, FAM20A, FAM216A, FAM222A, FAM81A, FAM86B1, FANCE, FBXO46, FCGRT, FDFT1, FEN1, FGF21, FKBP5, FKBP6, FKBP8, FKTN, FNBP4, FNDC1, FNDC4, FOLH1, FOSB, FOSL2, FOXA3, FOXD3, FOXN4, FREM1, FSD1L, FTH1, FTL, FUT1, FUT2, FYB2, FZD9, GABBR1, GAD1, GANAB, GAS6, GATA4, GATAD2A, GATC, GCKR, GCNT3, GCNT4, GDF1, GDF5, GDF7, GEMIN5, GEMIN7, GFM2, GGT7, GIT2, GLTP, GMIP, GNAI3, GPN1, GPN3, GPR61, GPSM2, GPX5, GPX6, GRM4, GRWD1, GSTM1, GSTM4, GTF2A2, GTF3C2, GTF3C4, GTF3C5, GYS1, H1-1, H1-3, H1-5, H1-6, H2AC11, H2AC12, H2AC13, H2AC14, H2AC15, H2AC16, H2AC17, H2AC4, H2AC7, H2AC8, H2BC11, H2BC12, H2BC13, H2BC14, H2BC15, H2BC17, H2BC9, H3C1, H3C10, H3C11, H3C12, H3C2, H3C4, H3C6, H3C7, H3C8, H4C1, H4C11, H4C12, H4C13, H4C2, H4C3, H4C4, H4C5, H4C6, H4C7, H4C8, H4C9, HAPLN4, HAVCR1, HAVCR2, HECTD4, HERPUD1, HEXB, HFE, HGFAC, HIC1, HMGCR, HMGN4, HNF1A, HNRNPR, HOOK1, HS1BP3, HSD17B14, HTR3A, ICAM4, ID3, IER3IP1, IFT172, IGF2R, IGSF23, IL10RA, ILF3, ILRUN, INCENP, INTS10, INTS5, IP6K3, IQGAP2, IRF2BP2, IRGC, IRGQ, ISCU, ITGB3BP, IZUMO1, KANK2, KANK4, KBTBD4, KCNG3, KCNJ14, KCNJ16, KCNJ2, KCNN1, KCNN4, KCTD10, KEAP1, KHK, KLC3, KLHL23, KLHL29, KLHL41, KMT2A, KRI1, KRTCAP3, L3MBTL1, LAPTM4A, LAT2, LDAH, LDHAL6B, LDLR, LDLRAP1, LEMD2, LHB, LIMK1, LIPC, LIPE, LIPG, LPA, LPAR2, LPCAT2, LPIN3, LPL, LRP2, LRP4, LRPAP1, LRPPRC, LRRC10B, LURAP1L, LYPD4, LYPD5, LYPLA2, MACO1, MADD, MAFB, MAMSTR, MAN1C1, MAP3K21, MAP3K4, MAPK13, MAPKAPK5, MAPRE3, MARK4, MAS1, MAS1L, MAST1, MATN3, MAU2, MED22, MED26, MEF2B, MEIOSIN, METTL27, MFHAS1, MINDY2, MLEC, MLN, MLXIPL, MMAB, MMP24, MNT, MORN3, MPDZ, MPV17, MPV17L2, MRPL18, MRPL22, MRPL33, MRPL4, MSANTD1, MSGN1, MSRA, MT1A, MT1B, MT1E, MT1F, MT1G, MT1H, MT1M, MT1X, MT2A, MT3, MT4, MTA2, MTA3, MTCH2, MTFR1L, MTMR9, MVK, MYBPC3, MYBPHL, MYC, MYH7B, MYMK, MYO1E, MYO1H, MYO5B, MYPOP, MYRF, NAA25, NAT2, NCAN, NCOA6, NDUFA13, NDUFB9, NDUFS3, NECTIN2, NEIL2, NFIA, NFS1, NIPSNAP3A, NIPSNAP3B, NKAPL, NKPD1, NLRC5, NNMT, NOSIP, NOSTRIN, NPAS1, NPY4R, NR1H3, NR2C2AP, NRBP1, NSA2, NSMAF, NSMCE2, NSUN5, NTN5, NUDT21, NUDT3, NUP160, NUP93, NXPE1, NXPE2, NXPE4, OAS1, OAS2, OAS3, OASL, OBP2B, OGFOD1, OR10C1, OR11A1, OR12D2, OR12D3, OR13A1, OR14J1, OR2B2, OR2B3, OR2B6, OR2H1, OR2H2, OR2J1, OR2J2, OR2J3, OR2W1, OR4A47, OR4A5, OR4B1, OR4C12, OR4C13, OR4C3, OR4C5, OR4S1, OR4X1, OR4X2, OR5V1, OST4, OTOP1, OVCA2, OXER1, P2RX4, PACRG, PACSIN1, PACSIN3, PAFAH1B2, PAFAH2, PAQR7, PBX4, PCSK7, PCSK9, PDE4C, PGBD1, PGM1, PHF20, PHOSPHO2, PIH1D1, PINX1, PITHD1, PLAG1, PLB1, PLCG1, PLEKHH2, PLG, PLPP3, PNKP, PNLDC1, POC5, POLK, POLR1G, POM121, POM121L2, POP5, PPARD, PPFIA3, PPM1G, PPM1N, PPP1CB, PPP1CC, PPP1R13L, PPP1R37, PPP1R3B, PPTC7, PRAG1, PRDM4, PREB, PREPL, PRKAA2, PRKAR1A, PRKCSH, PRKN, PRMT1, PROCR, PRR12, PRR30, PRRG2, PRSS16, PRSS55, PSD3, PSG8, PSG9, PSIP1, PSMA5, PSMC3, PSME3IP1, PSRC1, PTPMT1, PTPN11, PTPRJ, PTPRT, PUM2, PVR, PWP1, PXN, QKI, QPCTL, QTRT1, RAB10, RAB2A, RAB3IL1, RAB5IF, RAD9B, RALGAPB, RAPSN, RASAL1, RASIP1, RAVER2, RBKS, RBM12, RBM34, RBM39, RBM7, RCAN3, RCN3, RDH14, RELB, REX1BD, REXO2, REXO4, RFC2, RFLNA, RFXANK, RGL3, RGS12, RHCE, RHD, RHOB, RHOF, RNF10, RNF111, RNF139, RNF214, ROM1, ROMO1, RP1L1, RPH3A, RPL11, RPL13A, RPL17, RPL17-C18orf32, RPL18, RPL6, RPL7A, RPS10, RPS10-NUDT3, RPS11, RRAS, RSPH3, RSPH6A, RSPRY1, RSRP1, RTBDN, RTL4, RTL9, RTN2, RTN4RL1, RUVBL2, S1PR5, SACK1C, SARDH, SART3, SAXO4, SCAF1, SCAND1, SCAND3, SCARB1, SCGB1A1, SCGB1D1, SCGB1D2, SCGB1D4, SCGB2A1, SCGB2A2, SCGN, SCN7A, SCN9A, SCUBE3, SDC1, SDCBP, SDHAF2, SELENON, SELPLG, SERPINF1, SERPINF2, SETD1B, SGCD, SGK2, SGSM2, SH2B3, SH2D4A, SH3BGRL3, SIDT2, SIK3, SIRT4, SKA1, SKOR2, SLC12A3, SLC16A6, SLC17A1, SLC17A2, SLC17A3, SLC18A1, SLC22A1, SLC22A2, SLC22A3, SLC25A42, SLC2A6, SLC30A3, SLC35F6, SLC35G5, SLC39A13, SLC44A1, SLC44A2, SLC4A1AP, SLC5A6, SLC6A16, SLC8A2, SLTM, SMAD7, SMARCA4, SMC6, SMG6, SMG9, SMIM29, SNAPC3, SNRPC, SNRPD2, SNX17, SOD2, SORT1, SOX7, SP5, SPAG4, SPATA31H1, SPC24, SPC25, SPDEF, SPDYA, SPHK2, SPI1, SPPL3, SQLE, SRR, SRRM1, SRRM5, SRSF6, SRSF9, SSBP4, SSH1, STK38, STK39, STKLD1, STMN1, STRN4, STX1A, SUGP1, SUGP2, SULT2B1, SUPT7L, SURF1, SURF2, SURF4, SURF6, SV2C, SVOP, SWSAP1, SYF2, SYMPK, SYNGAP1, SYPL2, SYT7, TAF11, TAF13, TAGLN, TAL2, TARBP1, TATDN1, TBL2, TBX5, TCEA3, TCF12, TCF23, TCP1, TCP11, TCTN1, TDRD15, THADA, THG1L, TIMD4, TIMM29, TKFC, TLCD2, TLDC2, TM6SF2, TMED1, TMEM109, TMEM116, TMEM132A, TMEM132B, TMEM138, TMEM160, TMEM161A, TMEM164, TMEM167B, TMEM205, TMEM214, TMEM216, TMEM25, TMEM255B, TMEM258, TMEM270, TMEM38B, TMEM50A, TMEM59, TMEM59L, TMEM72, TMPRSS13, TMPRSS4, TMPRSS5, TNKS, TOMM20, TOMM40, TOP1, TP53INP2, TRAFD1, TRAPPC6A, TRIAP1, TRIB1, TRIM27, TRIM38, TRIM49B, TRIM50, TRIM54, TRIM64C, TRIM74, TRMT61B, TRPC4AP, TRPV4, TSKS, TSPAN16, TSR1, TSSK6, TTC21B, TTC32, TTC39B, TUT1, UBA52, UBC, UBD, UBE3B, UBE4A, UBXN1, UBXN2B, UCN, UNC119B, UNG, UQCC1, UQCC2, UQCC3, USP1, USP24, USP28, USP30, VASP, VPS29, VPS37D, VWCE, WASHC2C, WASHC5, WDR35, WDR43, WDR47, WDR81, WIPI1, WSCD2, WTAP, XIRP2, XKR6, YIPF2, YJEFN3, ZBED3, ZBTB16, ZBTB7C, ZDHHC21, ZFAND4, ZHX3, ZKSCAN3, ZKSCAN4, ZKSCAN8, ZNF100, ZNF101, ZNF112, ZNF14, ZNF155, ZNF165, ZNF180, ZNF184, ZNF20, ZNF22, ZNF221, ZNF222, ZNF223, ZNF224, ZNF225, ZNF226, ZNF227, ZNF229, ZNF230, ZNF233, ZNF234, ZNF235, ZNF239, ZNF253, ZNF280D, ZNF283, ZNF284, ZNF285, ZNF296, ZNF311, ZNF32, ZNF322, ZNF391, ZNF404, ZNF428, ZNF429, ZNF430, ZNF436, ZNF439, ZNF441, ZNF45, ZNF486, ZNF491, ZNF493, ZNF506, ZNF512, ZNF513, ZNF572, ZNF576, ZNF625, ZNF626, ZNF627, ZNF653, ZNF664, ZNF682, ZNF69, ZNF700, ZNF708, ZNF714, ZNF737, ZNF738, ZNF76, ZNF763, ZNF90, ZNF93, ZNF98, ZPR1, ZSCAN12, ZSCAN16, ZSCAN23, ZSCAN31, ZSCAN9
Column: 12916_2022_2399_MOESM1_ESM.xlsx-ST4C-HUGO
Caption: Health Ltd; biomarker quantification version 2020 [30]. Pre-release data from a random subset of **1**  Additional file 1: Supplementary Tables S1–S11

Genes (1087): AARD, ABCA1, ABCA10, ABCA6, ABCA8, ABCA9, ABCB11, ABCG5, ABCG8, ABHD1, ABHD11, ABT1, ACAA2, ACACB, ACAD10, ACAT2, ACP2, ACP5, ACSS2, ACTR5, ADAM10, ADAMTS13, ADAMTSL2, ADGRF3, ADM2, ADRA2C, AGAP4, AGBL2, AGBL5, AGGF1, AGO2, AGPAT4, AHCYL1, AIFM3, AKR1C1, AKR1C2, AKR1C3, AKR1C4, AKR1E2, ALDH16A1, ALDH1A2, ALDH2, ALG6, ALK, ALKBH2, ALOX5, AMFR, AMIGO1, AMMECR1, AMZ2, ANAPC7, ANGPTL3, ANGPTL6, ANGPTL8, ANKDD1B, ANKRD13A, ANKRD31, ANKS1A, ANXA2, AP1M2, AP2A1, APOA1, APOA4, APOA5, APOB, APOC1, APOC2, APOC3, APOC4, APOE, ARFGAP2, ARHGEF28, ARL2BP, ARMC6, ARRB1, ARSG, ASAH1, ASAP3, ASXL2, ATG4C, ATG4D, ATP13A1, ATP4B, ATP5MG, ATRAID, ATXN2, ATXN7L2, AUNIP, B3GALT1, B4GALNT2, BABAM2, BACE1, BAX, BAZ1B, BBS2, BBS5, BCAM, BCAT2, BCL3, BCL7B, BLK, BLOC1S3, BLTP3A, BORCS8, BRAP, BRD3, BUD13, C11orf71, C12orf43, C17orf58, C18orf32, C19orf38, C19orf73, C1QA, C1QB, C1QC, C1QTNF4, C20orf173, C8A, C8B, C8orf74, C8orf76, CA8, CABP1, CACFD1, CACHD1, CAD, CADM1, CADM4, CALHM4, CALHM5, CALM3, CAMKK2, CAMKMT, CARM1, CBLC, CCDC116, CCDC121, CCDC159, CCDC171, CCDC92, CCL17, CCL22, CCNB2, CDC16, CDC27, CDH1, CDH3, CDK5RAP3, CDKN2D, CEACAM16, CEACAM19, CEACAM21, CEACAM4, CEACAM5, CEACAM7, CEACAM8, CELF1, CELSR2, CENPA, CEP164, CEP250, CEP85, CEP85L, CER1, CERS1, CERS6, CERT1, CES5A, CETP, CFAP276, CFAP53, CGB2, CGREF1, CHAMP1, CHCHD7, CHD6, CHD7, CHRAC1, CHRDL1, CHTF8, CILP2, CIMAP1B, CKAP5, CKM, CLASRP, CLDN23, CLDN3, CLIC4, CLIP2, CLPS, CLPTM1, CMKLR1, CNBD2, CNKSR1, CNN1, COG8, COL10A1, COQ5, COX6A1, COX7A2L, CPNE1, CPNE2, CPT1C, CRHBP, CRLF1, CRTC1, CSTPP1, CTIF, CTSB, CUTA, CX3CL1, CXCL17, CXXC1, CYB561D1, CYLC2, CYP2J2, CYP7A1, DACT3, DAO, DCX, DDB2, DDX31, DEF6, DEFB107B, DEFB130A, DEFB134, DEFB135, DEFB136, DENND3, DEPP1, DGAT2, DHRS9, DHX35, DMRTC2, DNAJC5G, DNAJC6, DNM2, DOCK6, DOCK7, DOK7, DRC1, DSE, DYM, DYNC2LI1, DYNLL1, E2F2, ECSIT, EDEM2, EFCAB13, EFCAB7, EIF2B4, EIF3H, EIF4H, EIF6, ELAPOR1, ELAVL3, ELL, ELOA2, ELOF1, EMILIN1, EMILIN3, EML2, ENC1, EPB41L1, EPOR, ERCC1, ERCC2, ERGIC3, ERI1, ERICH2, ERP29, EXTL1, F2R, F2RL1, F2RL2, FAM110B, FAM110D, FAM162B, FAM163B, FAM167A, FAM169A, FAM180B, FAM20A, FAM216A, FAM222A, FAM81A, FAM86B1, FANCE, FBXO46, FCGRT, FDFT1, FGF21, FKBP5, FKBP6, FKBP8, FKTN, FNBP4, FNDC1, FNDC4, FNDC7, FOLH1, FOSB, FOSL2, FOXA3, FOXD3, FOXN4, FREM1, FRK, FSD1L, FTL, FUT1, FUT2, FYB2, FZD9, GABBR1, GAD1, GAS6, GATA4, GATAD2A, GATC, GBGT1, GCKR, GCNT3, GCNT4, GDAP1L1, GDF1, GDF5, GDF7, GEMIN5, GEMIN7, GFM2, GGT7, GINS3, GIT2, GLTP, GMIP, GNAI3, GPN1, GPN3, GPR61, GPSM2, GPX5, GPX6, GRM4, GSTM1, GSTM4, GTF2A2, GTF3C2, GTF3C4, GTF3C5, GVQW3, GYS1, H1-1, H1-5, H1-6, H2AC11, H2AC13, H2BC11, H2BC12, H2BC13, H2BC15, H3C12, H4C11, H4C3, H4C8, HAPLN4, HAS3, HAVCR1, HAVCR2, HDAC10, HDAC2, HECTD4, HERPUD1, HEXB, HFE, HGFAC, HMGCR, HMGN4, HNF1A, HNF4A, HNRNPR, HOOK1, HOXB3, HOXB6, HOXB7, HOXB8, HOXB9, HS1BP3, HS3ST5, HSD17B14, HTR3A, ICAM3, ICAM4, ID3, IER3IP1, IFT172, IGF2R, IGSF23, IL10RA, ILF3, ILRUN, IP6K3, IQGAP2, IRF2BP2, IRGC, IRGQ, IRX6, ISCU, ITGB3, ITGB3BP, IZUMO1, KANK2, KANK4, KBTBD4, KCNG3, KCNJ16, KCNJ2, KCNN1, KCNN4, KCTD10, KDM2B, KEAP1, KHK, KLC3, KLHL29, KLHL35, KMT2A, KPNA5, KPNB1, KRI1, KRTCAP3, L3MBTL1, LAPTM4A, LAT2, LDAH, LDHAL6B, LDLR, LDLRAP1, LEMD2, LHB, LIMK1, LIPC, LIPE, LIPG, LMF2, LPA, LPAR2, LPCAT2, LPIN3, LPL, LRP2, LRP4, LRPAP1, LRPPRC, LRRC32, LRRC46, LSM11, LURAP1L, LYPD5, LYPLA2, LZTR1, MACO1, MADD, MAFB, MAMSTR, MAN1C1, MAP3K21, MAP3K4, MAP6, MAPK13, MAPKAPK5, MAPRE3, MARCHF8, MARK4, MAS1, MAS1L, MAST1, MATN3, MAU2, MED22, MED26, MEIOSIN, METTL27, MFHAS1, MINDY2, MIOX, MLEC, MLN, MLXIPL, MMAB, MMP24, MOGAT2, MORN3, MPDZ, MPV17, MPV17L2, MRPL10, MRPL18, MRPL22, MRPL33, MRPL4, MSANTD1, MSGN1, MSRA, MT1A, MT1B, MT1E, MT1F, MT1G, MT1H, MT1M, MT1X, MT2A, MT3, MT4, MTA3, MTCH2, MTFR1L, MTMR9, MVK, MYBPC3, MYBPHL, MYC, MYH7B, MYL4, MYMK, MYO1E, MYO1H, MYO5B, MYPOP, NAA25, NAT1, NAT2, NCAN, NCAPH2, NCOA6, NDUFA13, NDUFB9, NDUFS3, NECTIN2, NEIL2, NET1, NFAT5, NFIA, NFS1, NIP7, NIPSNAP3A, NIPSNAP3B, NKAPL, NKPD1, NLRC5, NNMT, NOB1, NOSIP, NOSTRIN, NPAS1, NPEPPS, NPY4R, NQO1, NR1H3, NR2C2AP, NRBP1, NSA2, NSMAF, NSMCE2, NSUN5, NT5DC1, NTN5, NUDT21, NUDT3, NUP160, NUP93, NXPE1, NXPE2, NXPE4, OAS1, OAS2, OAS3, OASL, OBP2B, OGFOD1, OR10C1, OR11A1, OR12D3, OR13A1, OR14J1, OR2B2, OR2B3, OR2B6, OR2H1, OR2H2, OR2J1, OR2J2, OR2J3, OR2W1, OR4A47, OR4A5, OR4B1, OR4C12, OR4C13, OR4C3, OR4C5, OR4S1, OR4X1, OR4X2, OR5V1, OSBPL7, OST4, OTOP1, OXER1, P2RX4, P2RX7, PACRG, PACSIN1, PACSIN3, PAFAH1B2, PAFAH2, PANX2, PAQR7, PBX4, PCSK7, PCSK9, PDE4C, PFKP, PGM1, PHF20, PIH1D1, PINX1, PITHD1, PLAG1, PLB1, PLCG1, PLEKHH2, PLG, PLLP, PLPP3, PLPPR2, PLXNB2, PNKP, PNLDC1, PNPO, POC5, POLK, POLR1G, POM121, POM121L2, POP5, PPARD, PPFIA3, PPIL2, PPM1F, PPM1G, PPM1N, PPP1CB, PPP1CC, PPP1R13L, PPP1R37, PPP1R3B, PPP6R2, PPTC7, PRDM4, PREB, PREPL, PRKAA2, PRKAR1A, PRKCSH, PRKN, PRMT1, PRMT7, PROCR, PRR15L, PRR30, PRSS16, PRSS54, PSG8, PSG9, PSIP1, PSMA5, PSMC3, PSME3IP1, PSRC1, PTPMT1, PTPN11, PTPRJ, PTPRT, PUM2, PVR, PWP1, PXN, QKI, QPCTL, QTRT1, RAB10, RAB2A, RAB3D, RAB5IF, RABL2B, RAD21, RAD9B, RALGAPB, RALGDS, RAPSN, RASAL1, RASIP1, RAVER1, RAVER2, RBKS, RBM12, RBM34, RBM39, RBM7, RCAN3, RCN3, RDH14, RELB, REX1BD, REXO2, REXO4, RFC2, RFX6, RFXANK, RGL3, RGS12, RHCE, RHD, RHOB, RHOF, RIMBP3C, RNF10, RNF111, RNF139, RNF214, ROMO1, RP1L1, RPH3A, RPL11, RPL13A, RPL17, RPL17-C18orf32, RPL18, RPL6, RPL7A, RPRML, RPS10, RPS10-NUDT3, RPS11, RRAS, RSPH3, RSPH4A, RSPH6A, RSPRY1, RSRP1, RTBDN, RTL4, RTL9, RTN2, RUVBL2, RWDD1, S1PR5, SACK1C, SAMD12, SARDH, SARS1, SART3, SBF1, SCAF1, SCAND1, SCAND3, SCARB1, SCN7A, SCN9A, SCRN2, SCUBE3, SDC1, SDCBP, SDF2L1, SELENON, SELPLG, SETD1B, SFMBT2, SGCD, SGK2, SH2B3, SH3BGRL3, SIDT2, SIK3, SIRT4, SKA1, SKOR2, SLC12A3, SLC16A6, SLC17A1, SLC17A2, SLC17A3, SLC22A1, SLC22A2, SLC22A3, SLC25A42, SLC2A6, SLC30A3, SLC30A8, SLC35F6, SLC35G5, SLC39A13, SLC44A1, SLC44A2, SLC4A1AP, SLC5A6, SLC6A16, SLC75A1, SLC7A6OS, SLC8A2, SLTM, SMAD7, SMARCA4, SMC6, SMG9, SMIM29, SMPD3, SNAPC3, SNRPC, SNRPD2, SNTB2, SNX17, SORT1, SOX7, SP5, SP6, SPAG4, SPATA31H1, SPC24, SPC25, SPDEF, SPDYA, SPHK2, SPI1, SPPL3, SQLE, SRRM1, SRRM5, SRSF6, SRSF9, SSBP4, SSH1, STK38, STK39, STKLD1, STMN1, STRN4, STX1A, STXBP3, SUGP1, SUGP2, SULT2B1, SUPT7L, SURF1, SURF2, SURF4, SURF6, SV2C, SVOP, SWSAP1, SYF2, SYMPK, SYNGAP1, SYPL2, TAF11, TAF13, TAGLN, TAL2, TANGO6, TARBP1, TASOR2, TATDN1, TBKBP1, TBL2, TBX21, TBX5, TCEA3, TCF12, TCF23, TCHP, TCP1, TCP11, TCTN1, TDRD15, TERF2, THADA, THAP12, THG1L, TIMD4, TIMM29, TLDC2, TM6SF2, TMED1, TMED6, TMEM116, TMEM132B, TMEM160, TMEM161A, TMEM164, TMEM167B, TMEM205, TMEM214, TMEM25, TMEM255B, TMEM270, TMEM38B, TMEM50A, TMEM59, TMEM59L, TMEM72, TMPRSS11B, TMPRSS11E, TMPRSS13, TMPRSS4, TMPRSS5, TNKS, TOMM20, TOMM40, TOP1, TP53INP2, TRAFD1, TRAPPC3L, TRAPPC6A, TRAPPC9, TRIAP1, TRIB1, TRIM27, TRIM38, TRIM49B, TRIM50, TRIM54, TRIM64C, TRIM74, TRMT61B, TRPC4AP, TRPS1, TRPV4, TSKS, TSPAN16, TSPYL4, TSSK6, TTC21B, TTC32, TTC39B, TUBAL3, TULP1, TYMP, UBA52, UBC, UBD, UBE2L3, UBE3B, UBE4A, UBXN2B, UCN, UCN3, UGT2A1, UGT2A2, UGT2A3, UGT2B10, UGT2B11, UGT2B17, UGT2B28, UGT2B4, UGT2B7, UNC119B, UNG, UQCC1, UQCC2, USP1, USP24, USP28, USP30, UTP23, UTP4, UVRAG, VASP, VPS29, VPS37D, VPS4A, WASHC2C, WASHC5, WDR35, WDR43, WDR47, WIPI1, WNT11, WNT3, WNT9B, WSCD2, WTAP, WWP2, XIRP2, XKR6, YDJC, YIPF2, YJEFN3, YTHDC1, ZBED3, ZBTB16, ZBTB7C, ZDHHC21, ZFAND4, ZFP90, ZHX1-C8orf76, ZHX3, ZKSCAN3, ZKSCAN4, ZKSCAN8, ZNF100, ZNF101, ZNF112, ZNF14, ZNF155, ZNF165, ZNF180, ZNF184, ZNF20, ZNF208, ZNF22, ZNF221, ZNF222, ZNF223, ZNF224, ZNF225, ZNF226, ZNF227, ZNF230, ZNF233, ZNF234, ZNF235, ZNF239, ZNF253, ZNF280D, ZNF283, ZNF284, ZNF285, ZNF296, ZNF311, ZNF32, ZNF322, ZNF391, ZNF404, ZNF428, ZNF429, ZNF430, ZNF436, ZNF439, ZNF44, ZNF441, ZNF45, ZNF486, ZNF491, ZNF493, ZNF506, ZNF512, ZNF513, ZNF572, ZNF576, ZNF625, ZNF626, ZNF627, ZNF653, ZNF66, ZNF664, ZNF676, ZNF682, ZNF69, ZNF700, ZNF708, ZNF714, ZNF737, ZNF738, ZNF76, ZNF763, ZNF90, ZNF93, ZNF98, ZPR1, ZSCAN12, ZSCAN16, ZSCAN23, ZSCAN31, ZSCAN9
Column: 12916_2022_2399_MOESM1_ESM.xlsx-ST4D-ensg
Caption: Health Ltd; biomarker quantification version 2020 [30]. Pre-release data from a random subset of **1**  Additional file 1: Supplementary Tables S1–S11

Genes (1109): AARD, ABCA1, ABCA10, ABCA6, ABCA8, ABCA9, ABCB11, ABCG5, ABCG8, ABHD1, ABHD11, ABT1, ACAA2, ACACB, ACAD10, ACAT2, ACP2, ACP5, ACSS2, ACTR5, ADAM10, ADAMTS13, ADAMTSL2, ADGRF3, ADM2, ADRA2C, AGAP4, AGBL2, AGBL5, AGGF1, AGO2, AGPAT4, AHCYL1, AIFM3, AKR1C1, AKR1C2, AKR1C3, AKR1C4, AKR1C8, AKR1E2, ALDH16A1, ALDH1A2, ALDH2, ALG6, ALK, ALKBH2, ALOX5, AMFR, AMIGO1, AMMECR1, AMZ2, ANAPC7, ANGPTL3, ANGPTL6, ANGPTL8, ANKDD1B, ANKRD13A, ANKRD31, ANKS1A, ANXA2, AP1M2, AP2A1, APOA1, APOA4, APOA5, APOB, APOC1, APOC2, APOC3, APOC4, APOE, ARFGAP2, ARHGEF28, ARL2BP, ARMC6, ARRB1, ARSG, ASAH1, ASAP3, ASXL2, ATG4C, ATG4D, ATP13A1, ATP4B, ATP5MG, ATRAID, ATXN2, ATXN7L2, AUNIP, B3GALT1, B4GALNT2, BABAM2, BACE1, BAX, BAZ1B, BBS2, BBS5, BCAM, BCAT2, BCL3, BCL7B, BLK, BLOC1S3, BLTP3A, BORCS8, BORCS8-MEF2B, BRAP, BRD3, BUD13, C11orf71, C12orf43, C17orf58, C18orf32, C19orf38, C19orf73, C1QA, C1QB, C1QC, C1QTNF4, C20orf173, C8A, C8B, C8orf74, C8orf76, CA8, CABP1, CACFD1, CACHD1, CAD, CADM1, CADM4, CALHM4, CALHM5, CALM3, CAMKK2, CAMKMT, CARM1, CBLC, CCDC116, CCDC121, CCDC159, CCDC171, CCDC92, CCL17, CCL22, CCNB2, CDC16, CDC27, CDH1, CDH3, CDK5RAP3, CDKN2D, CEACAM16, CEACAM19, CEACAM21, CEACAM4, CEACAM5, CEACAM7, CEACAM8, CELF1, CELSR2, CENPA, CEP164, CEP250, CEP85, CEP85L, CER1, CERS1, CERS6, CERT1, CES5A, CETP, CFAP276, CFAP53, CGB2, CGREF1, CHAMP1, CHCHD7, CHD6, CHD7, CHRAC1, CHRDL1, CHTF8, CILP2, CIMAP1B, CKAP5, CKM, CLASRP, CLDN23, CLDN3, CLIC4, CLIP2, CLPS, CLPTM1, CMKLR1, CNBD2, CNKSR1, CNN1, COG8, COL10A1, COQ5, COX6A1, COX7A2L, CPNE1, CPNE2, CPT1C, CRHBP, CRLF1, CRTC1, CSTPP1, CTIF, CTSB, CUTA, CX3CL1, CXCL17, CXXC1, CYB561D1, CYLC2, CYP2J2, CYP7A1, DACT3, DAO, DCX, DDB2, DDX31, DEF6, DEFB107B, DEFB130A, DEFB134, DEFB135, DEFB136, DENND3, DEPP1, DGAT2, DHRS9, DHX35, DMRTC2, DNAJC5G, DNAJC6, DNM2, DOCK6, DOCK7, DOK7, DRC1, DSE, DYM, DYNC2LI1, DYNLL1, E2F2, ECSIT, EDEM2, EFCAB13, EFCAB7, EIF2B4, EIF3H, EIF4H, EIF6, ELAPOR1, ELAVL3, ELL, ELOA2, ELOF1, EMILIN1, EMILIN3, EML2, ENC1, EPB41L1, EPOR, ERCC1, ERCC2, ERGIC3, ERI1, ERICH2, ERP29, EXOC3L2, EXTL1, F2R, F2RL1, F2RL2, FAM110B, FAM110D, FAM162B, FAM163B, FAM167A, FAM169A, FAM180B, FAM20A, FAM216A, FAM222A, FAM81A, FAM86B1, FANCE, FBXO46, FCGRT, FDFT1, FGF21, FKBP5, FKBP6, FKBP8, FKTN, FNBP4, FNDC1, FNDC4, FNDC7, FOLH1, FOSB, FOSL2, FOXA3, FOXD3, FOXN4, FREM1, FRK, FSD1L, FTL, FUT1, FUT2, FYB2, FZD9, GABBR1, GAD1, GAS6, GATA4, GATAD2A, GATC, GBGT1, GCKR, GCNT3, GCNT4, GDAP1L1, GDF1, GDF5, GDF7, GEMIN5, GEMIN7, GFM2, GGT7, GINS3, GIT2, GLTP, GMIP, GNAI3, GPN1, GPN3, GPR61, GPSM2, GPX5, GPX6, GRM4, GSTM1, GSTM4, GTF2A2, GTF3C2, GTF3C4, GTF3C5, GYS1, H1-1, H1-5, H1-6, H2AC11, H2AC12, H2AC13, H2AC14, H2AC15, H2AC16, H2AC17, H2AC4, H2BC11, H2BC12, H2BC13, H2BC14, H2BC15, H2BC17, H3C1, H3C10, H3C11, H3C12, H3C2, H4C1, H4C11, H4C12, H4C13, H4C2, H4C3, H4C8, H4C9, HAPLN4, HAS3, HAVCR1, HAVCR2, HDAC10, HDAC2, HECTD4, HERPUD1, HEXB, HFE, HGFAC, HMGCR, HMGN4, HNF1A, HNF4A, HNRNPR, HOOK1, HOXB3, HOXB6, HOXB7, HOXB8, HOXB9, HS1BP3, HS3ST5, HSD17B14, HTR3A, ICAM3, ICAM4, ID3, IER3IP1, IFT172, IGF2R, IGSF23, IL10RA, ILF3, ILRUN, IP6K3, IQGAP2, IRF2BP2, IRGC, IRGQ, IRX6, ISCU, ITGB3, ITGB3BP, IZUMO1, KANK2, KANK4, KBTBD4, KCNG3, KCNJ16, KCNJ2, KCNN1, KCNN4, KCTD10, KDM2B, KEAP1, KHK, KLC3, KLHL29, KLHL35, KMT2A, KPNA5, KPNB1, KRI1, KRTCAP3, L3MBTL1, LAPTM4A, LAT2, LDAH, LDHAL6B, LDLR, LDLRAP1, LEMD2, LHB, LIMK1, LIPC, LIPE, LIPG, LMF2, LPA, LPAR2, LPCAT2, LPIN3, LPL, LRP2, LRP4, LRPAP1, LRPPRC, LRRC32, LRRC46, LSM11, LURAP1L, LYPD4, LYPD5, LYPLA2, LZTR1, MACO1, MADD, MAFB, MAMSTR, MAN1C1, MAP3K21, MAP3K4, MAP6, MAPK13, MAPKAPK5, MAPRE3, MARK4, MAS1, MAS1L, MAST1, MATN3, MAU2, MED22, MED26, MEF2B, METTL27, MFHAS1, MINDY2, MIOX, MLEC, MLN, MLXIPL, MMAB, MMP24, MOGAT2, MORN3, MPDZ, MPV17, MPV17L2, MRPL10, MRPL18, MRPL22, MRPL33, MRPL4, MSANTD1, MSGN1, MSRA, MT1A, MT1B, MT1E, MT1F, MT1G, MT1H, MT1M, MT1X, MT2A, MT3, MT4, MTA3, MTCH2, MTFR1L, MTMR9, MVK, MYBPC3, MYBPHL, MYC, MYH7B, MYL4, MYMK, MYO1E, MYO1H, MYO5B, MYPOP, NAA25, NAT1, NAT2, NCAN, NCAPH2, NCOA6, NDUFA13, NDUFB9, NDUFS3, NECTIN2, NEIL2, NET1, NFAT5, NFIA, NFS1, NIP7, NIPSNAP3A, NIPSNAP3B, NKAPL, NKPD1, NLRC5, NNMT, NOB1, NOSIP, NOSTRIN, NPAS1, NPEPPS, NPY4R, NQO1, NR1H3, NR2C2AP, NRBP1, NSA2, NSMAF, NSMCE2, NSUN5, NT5DC1, NTN5, NUDT21, NUDT3, NUP160, NUP93, NXPE1, NXPE2, NXPE4, OAS1, OAS2, OAS3, OASL, OBP2B, OGFOD1, OR10C1, OR11A1, OR12D2, OR12D3, OR13A1, OR14J1, OR2B2, OR2B3, OR2B6, OR2H1, OR2H2, OR2J1, OR2J2, OR2J3, OR2W1, OR4A47, OR4A5, OR4B1, OR4C12, OR4C13, OR4C3, OR4C5, OR4S1, OR4X1, OR4X2, OR5V1, OSBPL7, OST4, OTOP1, OXER1, P2RX4, P2RX7, PACRG, PACSIN1, PACSIN3, PAFAH1B2, PAFAH2, PANX2, PAQR7, PBX4, PCSK7, PCSK9, PDE4C, PFKP, PGM1, PHF20, PIH1D1, PINX1, PITHD1, PLAG1, PLB1, PLCG1, PLEKHH2, PLG, PLLP, PLPP3, PLXNB2, PNKP, PNLDC1, PNPO, POC5, POLK, POLR1G, POM121, POM121L2, POP5, PPARD, PPFIA3, PPIL2, PPM1F, PPM1G, PPM1N, PPP1CB, PPP1CC, PPP1R13L, PPP1R37, PPP1R3B, PPP6R2, PPTC7, PRAG1, PRDM4, PREB, PREPL, PRKAA2, PRKAR1A, PRKCSH, PRKN, PRMT1, PRMT7, PROCR, PRR15L, PRR30, PRSS16, PRSS54, PSG8, PSG9, PSIP1, PSMA5, PSMC3, PSME3IP1, PSRC1, PTPMT1, PTPN11, PTPRJ, PTPRT, PUM2, PVR, PWP1, PXN, QKI, QPCTL, QTRT1, RAB10, RAB2A, RAB3D, RAB5IF, RABL2B, RAD21, RAD9B, RALGAPB, RALGDS, RAPSN, RASAL1, RASIP1, RAVER1, RAVER2, RBKS, RBM12, RBM34, RBM39, RBM7, RCAN3, RCN3, RDH14, RELB, REX1BD, REXO2, REXO4, RFC2, RFLNA, RFX6, RFXANK, RGL3, RGS12, RHCE, RHD, RHOB, RHOF, RIMBP3C, RNF10, RNF111, RNF139, RNF214, ROMO1, RP1L1, RPH3A, RPL11, RPL13A, RPL17, RPL17-C18orf32, RPL18, RPL6, RPL7A, RPRML, RPS10, RPS10-NUDT3, RPS11, RRAS, RSPH3, RSPH4A, RSPH6A, RSPRY1, RSRP1, RTBDN, RTL4, RTL9, RTN2, RUVBL2, RWDD1, S1PR5, SACK1C, SAMD12, SARDH, SART3, SBF1, SCAF1, SCAND1, SCAND3, SCARB1, SCN7A, SCN9A, SCO2, SCRN2, SCUBE3, SDC1, SDCBP, SDF2L1, SELENON, SELPLG, SETD1B, SFMBT2, SGCD, SGK2, SH2B3, SH3BGRL3, SIDT2, SIK3, SIRT4, SKA1, SKOR2, SLC12A3, SLC16A6, SLC17A1, SLC17A2, SLC17A3, SLC22A1, SLC22A2, SLC22A3, SLC25A42, SLC2A6, SLC30A3, SLC30A8, SLC35F6, SLC35G5, SLC39A13, SLC44A1, SLC44A2, SLC4A1AP, SLC5A6, SLC6A16, SLC75A1, SLC7A6OS, SLC8A2, SLTM, SMAD7, SMARCA4, SMC6, SMG9, SMIM29, SMPD3, SNAPC3, SNRPC, SNRPD2, SNTB2, SNX17, SOD2, SORT1, SOX7, SP5, SP6, SPAG4, SPATA31H1, SPC24, SPC25, SPDEF, SPDYA, SPHK2, SPI1, SPPL3, SQLE, SRRM1, SRRM5, SRSF6, SRSF9, SSBP4, SSH1, STK38, STK39, STKLD1, STMN1, STRN4, STX1A, STXBP3, SUGP1, SUGP2, SULT2B1, SUPT7L, SURF1, SURF2, SURF4, SURF6, SV2C, SVOP, SWSAP1, SYF2, SYMPK, SYNGAP1, SYPL2, TAF11, TAF13, TAGLN, TAL2, TANGO6, TARBP1, TASOR2, TATDN1, TBKBP1, TBL2, TBX21, TBX5, TCEA3, TCF12, TCF23, TCHP, TCP1, TCP11, TCTN1, TDRD15, TERF2, THADA, THAP12, THG1L, TIMD4, TIMM29, TLDC2, TM6SF2, TMED1, TMED6, TMEM116, TMEM132B, TMEM160, TMEM161A, TMEM164, TMEM167B, TMEM205, TMEM214, TMEM25, TMEM255B, TMEM270, TMEM38B, TMEM50A, TMEM59, TMEM59L, TMEM72, TMPRSS11B, TMPRSS11E, TMPRSS13, TMPRSS4, TMPRSS5, TNKS, TOMM20, TOMM40, TOP1, TP53INP2, TRAFD1, TRAPPC3L, TRAPPC6A, TRAPPC9, TRIAP1, TRIB1, TRIM27, TRIM38, TRIM49B, TRIM50, TRIM54, TRIM64C, TRIM74, TRMT61B, TRPC4AP, TRPS1, TRPV4, TSKS, TSPAN16, TSPYL4, TSSK6, TTC21B, TTC32, TTC39B, TUBAL3, TULP1, TYMP, UBA52, UBC, UBD, UBE2L3, UBE3B, UBE4A, UBXN2B, UCN, UCN3, UGT2A1, UGT2A2, UGT2A3, UGT2B10, UGT2B11, UGT2B17, UGT2B28, UGT2B4, UGT2B7, UNC119B, UNG, UQCC1, UQCC2, USP1, USP24, USP28, USP30, UTP23, UTP4, UVRAG, VASP, VPS29, VPS37D, VPS4A, WASHC2C, WASHC5, WDR35, WDR43, WDR47, WIPI1, WNT11, WNT3, WNT9B, WSCD2, WTAP, WWP2, XIRP2, XKR6, YDJC, YIPF2, YJEFN3, YTHDC1, ZBED3, ZBTB16, ZBTB7C, ZDHHC21, ZFAND4, ZFP90, ZHX3, ZKSCAN3, ZKSCAN4, ZKSCAN8, ZNF100, ZNF101, ZNF112, ZNF14, ZNF155, ZNF165, ZNF180, ZNF184, ZNF20, ZNF208, ZNF22, ZNF221, ZNF222, ZNF223, ZNF224, ZNF225, ZNF226, ZNF227, ZNF229, ZNF230, ZNF233, ZNF234, ZNF235, ZNF239, ZNF253, ZNF280D, ZNF283, ZNF284, ZNF285, ZNF296, ZNF311, ZNF32, ZNF322, ZNF391, ZNF404, ZNF428, ZNF429, ZNF430, ZNF436, ZNF439, ZNF44, ZNF441, ZNF45, ZNF486, ZNF491, ZNF493, ZNF506, ZNF512, ZNF513, ZNF572, ZNF576, ZNF625, ZNF626, ZNF627, ZNF653, ZNF66, ZNF664, ZNF676, ZNF682, ZNF69, ZNF700, ZNF708, ZNF714, ZNF737, ZNF738, ZNF76, ZNF763, ZNF90, ZNF93, ZNF98, ZPR1, ZSCAN12, ZSCAN16, ZSCAN23, ZSCAN31, ZSCAN9
Column: 12916_2022_2399_MOESM1_ESM.xlsx-ST4D-symbol
Caption: Health Ltd; biomarker quantification version 2020 [30]. Pre-release data from a random subset of **1**  Additional file 1: Supplementary Tables S1–S11

Paper: PMC9190170 (part 3 of 4)
